Paper: PMC5937905
Source: Rummagene, which extracts columns of genes from supplementary tables. Genes are given as human symbols even where the study used another organism, and not in the table's order.

Column: mmc3.xlsx-ST4-Unnamed_0
Caption: Supplementary Tables
Genes (6): GRN, AIF1, CSF1R, GFAP, TREM2, TYROBP

Column: mmc3.xlsx-ST6-GENE; mmc3.xlsx-ST10-GENE; mmc2.docx-2-gene; mmc2.docx-3-Gene; mmc2.docx-4-Gene; and 1 more
Caption: Supplementary Tables
Genes (10): EIF2B5, EIF2B2, NOTCH3, HTRA1, EIF2B3, EIF2B1, CSF1R, ARSA, TREX1, EIF2B4

Column: mmc2.docx-0-GENE
Caption: Supplementary Tables
Genes (5): ARSA, NOTCH3, HTRA1, TREX1, CSF1R
